Gene lists read by software from the paper's tables and supplementary files (Rummagene). Names were converted to human gene symbols, whatever the organism studied; row order is not kept.

Genes (6): ATXN1, CD34, CD44, ITGB1, NT5E, PTPRC
Column: cells-14-00274.nxml-Table_1-Antigen

Paper: PMC11853496
